Source: Rummagene, which extracts columns of genes from supplementary tables. Genes are given as human symbols even where the study used another organism, and not in the table's order.

Genes (281): ABLIM2, ACAD10, ACOT7, ADARB2, ADGRL3, ADRB3, AGAP3, AKAIN1, ANG, ANTKMT, ARHGEF25, ARL6IP1, ARMC9, ARMH4, ASH1L, ASPM, ASPSCR1, ATF7IP2, ATP8A2, BARX2, BATF, BHLHE23, BRD9, BTG1, C19orf81, C1orf198, C20orf204, CACNA1I, CACYBP, CAMTA1, CATSPER2, CAVIN4, CBX1, CBX6, CCM2L, CCP110, CD300LG, CD9, CDYL2, CFAP65, CHLSN, CHST10, CLDN11, CNTN4, CNTNAP2, COL27A1, CPNE7, CRLF3, CRTC3, CSGALNACT1, CSMD1, CYS1, DAB1, DAG1, DDI2, DENND3, DHRS7C, DHX16, DNAAF5, DNAI2, DOK6, DPP6, DPP9, DPYSL3, DRGX, DTX3, DUSP8, EBF3, EFNA5, ELMOD3, ENGASE, EPHB4, EPHX2, EXD3, FGF11, FOXB2, FSCN1, GALNT14, GBF1, GCK, GDE1, GEMIN6, GLT1D1, GMPR2, GNAL, GPR162, GRAMD2B, GRID1, HAND1, HDAC4, HLTF, HOOK3, HORMAD2, HPD, HRK, IQCJ, IQCJ-SCHIP1, IQCK, ISM2, ITPK1, ITPR3, JUP, KAT2B, KCNH6, KCNK9, KCNQ3, KCNV1, KDM4C, KIF1C, KLHDC8A, KNOP1, KRT3, KRT5, KSR2, LMO2, LRRC4, LSM12, LTBR, LYPD6, MAD1L1, MAGI2, MAPK8IP1, MINDY1, MMP11, MN1, MOB2, MPPED2, MRPS18A, MSI2, MSL1, MTAP, N4BP2, NCAPD3, NDUFV2, NECTIN3, NECTIN4, NEDD4L, NEDD8, NEDD8-MDP1, NFYA, NLN, NPEPL1, NPW, NR2E1, NSG1, NUFIP2, OARD1, OCA2, OMA1, OSBPL9, OVOL1, P3H3, PALM, PARD6G, PAX1, PAX9, PCDH17, PDCL3, PDSS2, PDZD2, PEX1, PID1, PLA2G4C, PLA2G6, PLEKHA6, PLEKHB2, PMEPA1, PMS2, POU4F2, PRCD, PRKD1, PRUNE1, PSMA3, PTK7, PTPRS, PXN, RAB10, RAB11FIP4, RABEP2, RAD17, REC8, RNASE4, RNF24, ROBO2, RPL14, RPS6KA2, SANBR, SBNO2, SEL1L3, SENP7, SERPINE2, SFXN5, SHANK1, SKOR2, SLC25A3, SLC29A1, SLC30A5, SLC38A1, SLC6A5, SLC9B1, SMARCB1, SMN1, SMOC2, SMURF1, SND1, SNPH, SNX4, SOBP, SORCS2, SOX14, SPART, SPINT2, SPTBN4, SPTY2D1, SRSF7, SSR1, STAT3, STK32B, SV2C, TBC1D22B, TBC1D24, TBC1D30, TFDP1, TIAM1, TIAM2, TMEM102, TMEM217, TMF1, TMUB1, TP73, TRAF2, TRAF3IP2, TRAFD1, TRANK1, TRIM10, TRIM15, TRIM2, TRIM26, TRIP13, TRPC3, TRPV4, TSPO, TTC27, TUBGCP3, TXLNB, TXNRD1, U2AF2, UGGT2, UNC5CL, USP37, UVRAG, VAT1L, VAV2, VPS26B, VPS9D1, VSTM2B, WDFY4, WDR31, WDR45B, WDR81, WRAP73, ZBTB8A, ZC3H18, ZCCHC24, ZFPM1, ZFYVE1, ZIC2, ZMAT3, ZMYM4, ZNF19, ZNF197, ZNF23, ZNF274, ZNF276, ZNF346, ZNF747, ZNF768, ZNF790, ZNF793, ZNF99, ZSWIM6
Column: Table_4.xlsx-Supl_tab_4-Unnamed_45; Table_4.xlsx-Supl_tab_4-Unnamed_48
Caption: is shown in Figure 2 , and information about the sites is found in **Supplementary Table S4**  Click here for additional data file

Genes (22): ACOXL, AFF3, AIRE, C1QBP, CASTOR1, CCR6, CD226, CD244, CDK2, CDK6, COG6, FCGR2A, IKZF3, IRF8, KIF5A, MMEL1, NFKBIE, RBPJ, REL, SYNGR1, TRAF6, WDFY4
Column: Table_5.xlsx-500kb-Unnamed_4
Caption: searched for DMPs located +/- 500 kb from the lead RA risk SNP ( **Supplementary Table S5**)  Click here for additional data file

Genes (18): ACAD10, ARHGEF25, CACNA1I, CBX6, CHST10, DOK6, DTX3, HORMAD2, KIF1C, MSL1, NECTIN4, PEX1, RPS6KA2, SANBR, SEL1L3, SLC29A1, TRPC3, WDFY4
Column: Table_5.xlsx-500kb-Unnamed_10
Caption: searched for DMPs located +/- 500 kb from the lead RA risk SNP ( **Supplementary Table S5**)  Click here for additional data file

Paper: PMC8637827
